Source: Rummagene, which extracts columns of genes from supplementary tables. Genes are given as human symbols even where the study used another organism, and not in the table's order.

Genes (197): DHX38, CMAS, NXF1, HBS1L, NAV1, DHX16, FAM120B, DOCK1, RPL35, VPS18, RRP12, SRGAP2, RPL14, CCDC6, SCAF4, PDS5A, ASAP2, NOP58, ATP1A1, TCERG1, DNAJC8, RPL19, TBC1D10B, TRIP10, LYAR, PPP4C, PPP4R1, DHX29, IFI16, PPP2R5C, WDR5, KLHL31, IGBP1, ZC3H4, MYL12A, VPS53, TRIP12, HNRNPDL, SF3B1, EIF5A, HP1BP3, WDR48, SRPK1, NOP56, PWP1, LEO1, EML4, NEDD4L, PRKCI, STRIP2, FXR2, NUDT21, ANKLE2, FILIP1, XRN2, MYBBP1A, AFG2B, USP8, SMG1, IDH3B, TNFAIP2, CTTNBP2NL, TRMT1L, MRTO4, STRIP1, DDX21, DDX24, TRIP4, RPAP3, FOCAD, PIH1D1, LPIN1, PPP2R2A, SPATS2, LUC7L2, TDRD3, PAF1, RSL1D1, EML1, HNRNPLL, ARPC5L, NUMBL, TBC1D4, PSMA7, VPS51, TAOK1, STRN4, SMC3, CLIP2, DHX30, UACA, PPP2R5D, TAOK3, PPP2R1A, NEMF, DNAJC9, EIF4G1, RBM28, CTR9, CDC5L, CAMK2G, PRPF19, SAMD4A, NAA30, RASAL2, ITGA6, CC2D1A, LIMD1, SMG8, OTUD4, PDAP1, PES1, PPP1R21, CEP350, STRN, RICTOR, MYL6B, FBL, DNAJC2, POLR2E, SBF1, FAM50A, RRP1B, RAP1B, RPL24, EIF4H, HRC, RPL34, EIF1AY, ATOSB, URI1, DECR1, GTF2F2, GIT1, PPP2R3B, DHX15, RPL6, ASAP1, PPP2R2D, TPRG1L, PRPS1, STK25, SRSF6, CSDC2, RBM3, PNO1, NUFIP2, PRRC2A, DAPK3, GNL3, RAB11B, RPL36, NAA25, SYNJ2, RNF213, ACO1, GTPBP4, PELO, PPP2R3A, PDRG1, RPL27A, HSPA14, SART1, RPL32, COL1A2, TOP1, PPP2R1B, UXT, PHF6, PPP4R2, ASCC2, TBC1D7, CTIF, HNRNPC, GSK3A, DOCK11, SRSF5, CDC73, PLOD1, CPSF7, DDX19A, PPP2R5E, CDC42BPB, TP53I3, LUZP1, CS, NOP2, SF3B2, PARP1, CAMSAP1, DHX57, VAC14, SSB, NAV3, HNRNPH3, MARK2, EXOC1
Column: ao2c04473_si_001.xlsx-Table_S1-Table_S1_the_216_PP2Ac_partners_identified_by_Co-IP_and_UPLC-ESI-MS_MS_in_the_study
Caption: ao2c04473_si_001.xlsx

Genes (206): STRIP2, CC2D1A, RICTOR, DOCK1, DNAJC2, MARK2, SART1, RPL35, WDR5, SRSF6, RPL32, CDC5L, DOCK11, CTIF, DDX19A, HNRNPDL, RRP12, WDR48, DNAJC9, MYBBP1A, STRN, SBF1, CTR9, DHX30, PSMA7, MYL6B, LIMD1, PARP1, SF3B1, EIF1AY, RPL19, PHF6, PPP4C, DHX15, SRPK1, H1-5, RBM3, FAM50A, ATP1A1, NUFIP2, IGBP1, PPP2R1B, VPS51, PPP2R3A, TRMT1L, TRIP4, TCERG1, PRPS1, TBC1D4, TBC1D7, H1-10, TDRD3, DDX21, TP53I3, SSB, DECR1, PNO1, GTF2F2, NXF1, PPP2R1A, NUMBL, DAPK3, NEMF, IFI16, PPP4R2, CAMK2G, LEO1, HP1BP3, TNFAIP2, PRPF19, EIF5A, PRRC2A, PUM3, RPL6, AFG2B, GSK3A, NUDT21, HNRNPC, PPP1R21, CSDC2, STRN4, FBL, PPP2R5C, FXR2, ACO1, MYL12A, SAMD4A, XRN2, RASAL2, USP8, PPP4R3B, TOP1, IDH3B, NAA25, NAV3, GNL3, RPL24, NOP56, CLIP2, CAMSAP1, ITGA6, ANKLE2, LUC7L2, EML4, CTTNBP2NL, STRIP1, RPL14, HSPA14, DHX29, RNF213, POLR2E, GIT1, PES1, ASAP1, PWP1, PDS5A, STK25, RPL36, GTPBP4, VAC14, SYNJ2, TBC1D10B, PPP2R5D, HNRNPH3, CS, PLOD1, EXOC1, RAP1B, ZC3H4, NAA30, PPP2R5E, HRC, SF3B2, DNAAF10, NEDD4L, RAB11B, RSL1D1, PAF1, EIF4G1, RRP1B, EML1, SMC3, ASAP2, ARPC5L, HBS1L, PELO, VPS18, PPP2R3B, PPP2R2A, NOP58, DDX24, CEP350, FAM120B, URI1, NOP2, CMAS, PRKCI, KLHL31, SMG1, PIH1D1, RPL34, DHX16, EIF4H, H1-2, PDRG1, PPP2R2D, RPAP3, SRGAP2, LYAR, ASCC2, TAOK1, TRIP12, HNRNPLL, CCDC6, DNAJC8, H1-0, FILIP1, UACA, NAV1, PPP4R3A, CDC73, COL1A2, VPS53, DHX57, OTUD4, CDC42BPB, LUZP1, MRTO4, PPP4R1, SCAF4, FOCAD, TPRG1L, SPATS2, ATOSB, CPSF7, SRSF5, LPIN1, VPS50, TRIP10, DHX38, RPL27A, PDAP1, UXT, RBM28, TAOK3, SMG8
Column: ao2c04473_si_001.xlsx-Table_S2-Table_S2_known_phosphorylation_sites_for_the_216_PP2Ac_partners_identified_in_the_study
Caption: ao2c04473_si_001.xlsx

Genes (26): VPS53, PPP2R2A, PELO, NUFIP2, SMG8, LUC7L2, RBM3, CAMK2G, MYL12A, TRIP10, CDC42BPB, RPL34, XRN2, HSPA14, TRMT1L, PPP1R21, VAC14, PRRC2A, NUMBL, CMAS, FOCAD, PDAP1, RPL14, EIF5A, EIF4H, KIF1B
Column: ao2c04473.nxml--gene_name
Caption: higher insulin response in HSKM cells derived from OIR participants compared to lean subjects (**Table 2**)  26 PP2Ac Interaction Partners with Significant Higher Response to Insulin in OIR than in Lean with Corresponding Changes in the Pio-Treated ConditionsaCAMK2GCDC42BPBCMASEIF4HEIF5AFOCADHSPA14KIF1BLUC7L2MYL12ANUFIP2NUMBLPDAP1PELOPPP1R21PPP2R2APRRC2ARBM3RPL14RPL34SMG8TRIP10TRMT1LVAC14VPS53XRN2

Paper: PMC9713796
